Paper: PMC9974687
Source: Rummagene, which extracts columns of genes from supplementary tables. Genes are given as human symbols even where the study used another organism, and not in the table's order.

Column: 441_2022_Article_3726.nxml--Gene
Caption: Tri-reagent (Sigma-Aldrich) per 10 cm plate, or 3 wells of a 6-well plate, of **2**  Primer sequences used for gene expression analysis18S rRNAGAPDHβ-ActinSCXTNCCOL1A1COL3A1COMPTHBS4SOX9MMP1MMP2MMP3MMP8MMP9MMP13
Genes (14): COL1A1, COL3A1, COMP, GAPDH, MMP1, MMP13, MMP2, MMP3, MMP8, MMP9, SCX, SOX9, THBS4, TNC
